Paper: PMC4682386 (part 2 of 2)
Gene lists read by software from the paper's tables and supplementary files (Rummagene). Names were converted to human gene symbols, whatever the organism studied; row order is not kept.

Column: pone.0143496.s006.xlsx-Gene_lists-Targetted_only_by_down_regulated_miRNAs
Genes (1947): A4GNT ABCB9 ABCC10 ABCC5 ABCF1 ABHD17C ABHD6 ABI3BP ABL1 ABL2 ACER2 ACKR2 ACOX1 ACP3 ACSL3 ACSL6 ACTC1 ACTN1 ACTR2 ACTR3 ACTR3C ACVR1 ACVR1C ACVR2A ACVR2B ADAM12 ADAM15 ADAM19 ADAM22 ADAM9 ADAMTS3 ADAMTS5 ADAMTS8 ADD3 ADGRA3 ADGRG2 ADGRL2 ADIPOR2 ADO ADORA2B ADRA1D ADRA2A ADRB1 ADRB2 ADRB3 AEBP2 AEN AFF2 AGO3 AGO4 AHCTF1 AIFM1 AK4 AKAP12 AKAP19 AKAP6 AKIRIN1 AKT3 ALAD ALKBH1 ALOX12 ALX1 AMER3 AMMECR1L AMOT AMOTL2 AMT ANAPC4 ANGPTL2 ANKIB1 ANKRA2 ANKRD10 ANKRD17 ANKRD27 ANKRD46 ANKS1B ANLN ANO3 ANO4 ANXA11 AOC1 AP1AR AP1S1 AP2A1 AP2B1 AP3S1 AP4E1 APBB3 APLN APP APPBP2 APPL1 AQP11 ARF4 ARG2 ARHGAP18 ARHGAP20 ARHGAP24 ARHGAP28 ARHGEF12 ARHGEF15 ARHGEF38 ARHGEF7 ARID3A ARID3B ARID4A ARK2C ARL15 ARL2 ARL3 ARL4A ARL4D ARL5A ARL6IP6 ARMC10 ARMC12 ARMCX1 ARMCX2 ARPP19 ARRDC4 ASAP1 ASB3 ASB7 ASF1A ASH1L ASPNAT ATG5 ATG9A ATL2 ATOSA ATOSB ATP2A2 ATP2B4 ATP7A ATP8A1 ATP8B4 ATPAF1 ATXN1L ATXN2 ATXN7L1 ATXN7L3 ATXN7L3B AXIN2 AZIN1 B3GNT5 B3GNT7 B4GALT1 B4GALT6 BACE1 BACH1 BAG1 BAG5 BCAP29 BCAT1 BCL2 BCL2L1 BCL2L11 BCL2L2 BCL7A BCOR BCORL1 BDNF BDP1 BECN1 BEGAIN BEND4 BEND7 BEST3 BEST4 BFAR BICD1 BIN3 BLOC1S5 BLOC1S6 BMP5 BMPR1A BNC1 BOLA3 BORCS6 BPIFA1 BPTF BRD10 BRMS1L BRWD3 BSND BTAF1 BTBD10 BTBD3 BTBD9 BTF3 BTF3L4 BTG2 BTLA BTN1A1 BTRC BZW1 BZW2 C11orf24 C11orf68 C17orf78 C19orf47 C1QL3 C1orf21 C2orf42 C2orf72 C3orf52 C8orf44-SGK3 C8orf58 C9orf72 CA10 CA8 CACFD1 CACHD1 CACNA2D1 CACNB4 CACNG4 CACUL1 CADM2 CALB2 CALCR CALHM5 CALM1 CALN1 CALU CAMK2D CAMK2G CAMK2N1 CAMK2N2 CAMSAP1 CANT1 CAPN3 CAPN5 CAPZA1 CAPZA2 CARD10 CARF CARM1 CARNMT1 CARS1 CASK CASKIN1 CASP3 CASP5 CASR CAT CBFA2T3 CBLC CBX2 CBX3 CBX4 CCDC117 CCDC144A CCDC148 CCDC178 CCDC28A CCDC43 CCDC71L CCDC85C CCL1 CCL2 CCL22 CCL3 CCL3L1 CCL3L3 CCL7 CCL8 CCN6 CCND1 CCNE1 CCNE2 CCNF CCNJ CCNJL CCNK CCNO CCNQ CCNT2 CCNY CCNYL1 CCR7 CCSAP CD163 CD164 CD200R1 CD28 CD69 CD80 CD86 CDC14A CDC23 CDC25A CDC27 CDC34 CDC37L1 CDC42EP2 CDC42SE1 CDC42SE2 CDCA4 CDCA7 CDCA8 CDH20 CDH22 CDIN1 CDK17 CDK5R1 CDK8 CDKN1A CDKN1B CDKN2AIP CDV3 CEBPB CEBPD CELF3 CELF4 CEMIP2 CEP135 CEP164 CEP55 CEP76 CEP85L CERCAM CERT1 CFAP45 CFDP1 CFL2 CHAC1 CHD1 CHD2 CHD7 CHEK1 CHIC1 CHL1 CHORDC1 CHP1 CHPT1 CHRD CHRNA7 CHST1 CHST2 CHSY3 CHUK CIAPIN1 CIDEB CLASP2 CLCN3 CLCN4 CLDN12 CLP1 CMPK1 CNIH2 CNIH3 CNOT6L CNOT8 CNPPD1 CNTD1 CNTFR CNTN4 CNTNAP1 CNTRL COA8 COBLL1 COIL COL12A1 COL13A1 COL14A1 COL15A1 COL1A1 COL1A2 COL23A1 COL24A1 COL25A1 COL27A1 COL4A1 COL4A2 COL4A6 COL9A1 COL9A3 COP1 COPS2 COTL1 CPA4 CPD CPEB1 CPEB2 CPEB3 CPEB4 CPED1 CPLX4 CPNE8 CPSF4 CRCT1 CREBRF CREBZF CRIM1 CRK CRKL CRTAP CRY2 CRYBG2 CSAD CSNK1A1 CSRNP1 CSRNP3 CTDSPL2 CTHRC1 CTNNBIP1 CTNS CTPS1 CUL2 CXCL10 CYB561 CYB561D1 CYGB CYP19A1 CYP24A1 CYP26A1 CYP26B1 CYP46A1 CYRIA CYSLTR1 CYYR1 DACT1 DAGLA DAPK1 DBF4 DCAF12 DCAF15 DCAF7 DCBLD1 DCP1A DCPH1 DCUN1D1 DCUN1D2 DCUN1D4 DDAH1 DDI2 DDIT4 DDX19A DDX19B DDX3Y DESI1 DESI2 DEXI DGKZ DHX57 DIAPH2 DIPK2B DKK3 DLEU7 DLGAP1 DLGAP4 DLL1 DLL4 DLST DMP1 DMRTC1B DMTF1 DNAAF9 DNAJA2 DNAJB4 DNAJB9 DNAJC13 DNAJC16 DNAJC25 DNAJC25-GNG10 DNPEP DOCK7 DOLPP1 DPF2 DPH1 DPH3 DPP3 DPY19L4 DPYSL3 DR1 DRC5 DRC9 DSTN DTX2 DTX4 DUSP1 DUSP16 DUSP22 DUSP4 DUSP6 DUSP8 DUSP9 DYNC1I1 DYRK1A DYRK1B DZIP1 E2F2 E2F3 E2F5 E2F6 E2F7 EAF1 EBI3 EDAR EDEM3 EDN1 EDNRA EEA1 EED EEF2K EFCAB10 EFHD2 EFNB2 EGLN1 EGLN2 EIF2B5 EIF3M EIF4B EIF4E EIF4G2 EIF5A ELAVL2 ELAVL4 ELF2 ELF4 ELL2 ELMO1 ELMO2 ELMOD1 ELMOD2 ELOVL4 ELOVL5 ELP1 EMB EMC4 EN1 ENAH ENTPD7 ENTREP2 ENTREP3 EPB41 EPC1 EPC2 EPG5 EPHA1 EPHA3 EPHA4 EPHA7 EPS8 ERCC4 ERG ERGIC1 ERLEC1 ERLIN1 ERO1A ESCO1 ESPL1 ESRP1 ESRRA ESRRG ESYT2 ETNK2 ETV3 EVX2 EXOC3L2 EXTL2 EXTL3 EYA1 EYA2 FAM110B FAM110C FAM133A FAM133B FAM135A FAM13A FAM13C FAM169A FAM222B FAM43A FAM81A FAM91A1 FANCF FAP FAS FASLG FASN FAT4 FBXL14 FBXO11 FBXO17 FBXO21 FBXO32 FBXO33 FBXO45 FBXW2 FBXW7 FERMT2 FGF18 FGF20 FGF7 FGFR1 FHIP2A FICD FIGN FKBP1A FKBP1C FKBP3 FKRP FLT3 FMO2 FNDC3A FNIP1 FNIP2 FNTA FOSL1 FOSL2 FOXD1 FOXG1 FOXP2 FRMD4B FRMD6 FRY FRYL FRZB FSD1 FSD2 FUCA1 FURIN FXR1 FZD3 FZD4 FZD6 G0S2 G2E3 GABARAPL1 GABPA GABRA5 GABRA6 GABRB1 GABRB2 GADD45A GADD45G GALC GALE GALNT1 GALNT15 GALNT2 GALNT3 GALNT7 GALR1 GAN GAS7 GATA5 GATD3 GATM GCC2 GCLC GCNT4 GDF6 GDNF GDPD1 GEMIN7 GFPT2 GHR GIPC1 GJA1 GK5 GLCCI1 GLDC GLIS2 GLRX GLS2 GLUD1 GLUD2 GMNC GNA12 GNA13 GNAI2 GNAI3 GNAL GNAO1 GNAQ GNB2 GNG10 GNG5 GNPDA1 GNPTAB GNS GOLGA1 GOLGA4 GOLGA7 GORASP2 GPAT4 GPATCH3 GPATCH8 GPC6 GPCPD1 GPN1 GPR132 GPR137 GPR150 GPR156 GPR157 GPR26 GPR61 GPR63 GPR75-ASB3 GPSM3 GRAMD2A GRAMD2B GRB10 GREB1L GRID2IP GRM3 GRM7 GRPEL2 GSG1L GSKIP GSTCD GTF2A2 GTF2H1 GTF2I GXYLT1 GYG2 HABP4 HAND1 HAPSTR1 HAS2 HAT1 HBEGF HDGF HDIP1 HDX HECTD1 HECTD2 HELZ HEPHL1 HIC1 HIC2 HIF3A HIGD1A HIPK3 HIVEP1 HLF HLX HMBOX1 HMGA1 HMGA2 HMGB3 HNRNPA1 HNRNPD HOOK1 HOXA1 HOXA10 HOXA11 HOXB1 HOXB8 HOXC11 HOXC8 HOXD1 HRK HS2ST1 HSBP1 HSPA4L HSPE1-MOB4 HTR1E HTR2A HTRA3 IARS1 ICMT ICOS IDH1 IDH2 IER5 IGDCC3 IGDCC4 IGF1R IGF2BP1 IGF2BP2 IGF2BP3 IGLON5 IGSF1 IHH IKBKB IKBKE IL10 IL10RA IL12A IL13 IL1RAPL2 IMMP2L IMPG2 INO80D INPP5A INSIG2 INSR INTS6L INTS8 IP6K3 IPO7 IPPK IQCB1 IRAK1 IRAK2 IRF2BP1 IRS1 IRS2 IRX4 ISLR ISOC1 IST1 ITGA2 ITGA4 ITGA6 ITGA8 ITGB3 ITGB8 ITPRIPL1 ITSN1 JAG1 JAK1 JAKMIP2 JAKMIP3 JARID2 JDP2 JPH1 JPH4 JUNB KANK1 KBTBD2 KBTBD4 KBTBD6 KBTBD7 KCNC1 KCNC2 KCNJ11 KCNJ2 KCNJ3 KCNN4 KCNQ4 KCNQ5 KCTD10 KCTD16 KCTD17 KCTD19 KCTD21 KCTD8 KDM3A KDM7A KDSR KIAA1328 KIAA1958 KIF21A KIF23 KIF2A KIF5A KIF5C KLC1 KLF10 KLF11 KLF5 KLF7 KLF9 KLHDC8B KLHL13 KLHL15 KLHL18 KLHL20 KLHL23 KLHL31 KLHL42 KLK10 KMT2C KPNA4 KPNA5 KREMEN1 KRIT1 KRTAP4-4 KXD1 LAMTOR3 LANCL1 LARGE1 LARGE2 LATS2 LBH LBR LCLAT1 LCOR LDB1 LEMD3 LFNG LGI1 LGR4 LHX1 LHX5 LHX8 LHX9 LIFR LIMCH1 LIMD1 LIMD2 LIMK2 LIN28A LIN28B LIN7C LIPE LIPH LIPT2 LITAF LMAN2L LMBR1L LMX1A LOXL4 LPGAT1 LRFN2 LRIG1 LRIG2 LRIG3 LRMDA LRP1B LRP6 LRRC17 LRRC20 LRRC57 LRRC8B LRRC8D LRRN3 LSM11 LSM14B LUC7L3 LURAP1 LURAP1L LYN LYSMD3 LYVE1 MAB21L1 MAB21L2 MAFK MAML1 MAMSTR MAN1A2 MAP1LC3B MAP2K1 MAP2K3 MAP3K1 MAP3K12 MAP3K13 MAP3K2 MAP3K21 MAP3K5 MAP4 MAP4K3 MAP7 MAPK10 MAPK6 MAPK8 MARCHF4 MARCHF5 MARCHF9 MARS2 MATN2 MBLAC2 MBNL1 MBNL2 MBNL3 MBOAT1 MBTPS2 MDM4 MED26 MED28 MED6 MED8 MEF2D MEIS2 MEOX2 METAP2 MEX3B MFAP3L MFN2 MFSD11 MGA MIA3 MIB1 MICAL1 MICOS10 MIEF1 MIGA1 MIMS1 MINDY1 MINPP1 MIOS MIPOL1 MKNK1 MKRN3 MLLT10 MMD MMP11 MOB3B MOB4 MPHOSPH9 MRPL49 MSANTD3-TMEFF1 MSH2 MSI2 MSN MSX1 MTDH MTFR1L MTUS1 MXD1 MYADM MYB MYBL1 MYBL2 MYCBP MYCN MYLK MYO1F MYORG MYT1L MZT1 N4BP1 NAA15 NAA20 NAALADL2 NABP1 NAGPA NAP1L5 NAPG NAV1 NBR1 NCK1 NDEL1 NDP NDST2 NEBL NECAP1 NEFM NEK10 NEK3 NEK9 NELL2 NEMP1 NEUROD1 NEUROD6 NEUROG2 NEXMIF NF2 NFATC3 NFE2L1 NFIA NFIB NFIL3 NFS1 NGF NHLH2 NHLRC2 NHLRC3 NID2 NIPAL1 NIPAL4 NISCH NKAIN2 NKD1 NKIRAS1 NKIRAS2 NKX2-2 NME4 NME6 NOL4L NOVA1 NPAS3 NPEPL1 NPPC NR2F2 NR4A2 NR6A1 NRAS NRBF2 NRBP1 NREP NRK NRXN3 NSG1 NSMCE2 NTF3 NUDT17 NUMB NUP50 NUS1 NXPH1 NXT2 OAZ2 OMG ONECUT3 ORC2 OSBPL3 OSMR OSR1 OSTF1 OSTN OVOL1 OXR1 P2RX1 P4HA1 P4HA2 PAAF1 PABIR1 PABPC1L2B PAFAH1B1 PAFAH1B2 PAG1 PALD1 PALM3 PAM PAN3 PANK1 PANX2 PAPPA PAQR3 PARD6B PARM1 PARP16 PBRM1 PBX1 PBX2 PBX3 PCBP1 PCBP2 PCDH17 PCDH19 PCDH20 PCDHA1 PCDHA10 PCDHA11 PCDHA12 PCDHA13 PCDHA2 PCDHA3 PCDHA4 PCDHA5 PCDHA6 PCDHA7 PCDHA8 PCDHA9 PCDHAC1 PCDHAC2 PCGF3 PCGF5 PCLAF PCMT1 PCSK6 PCTP PDCD10 PDCD11 PDCD4 PDCD6IP PDCL PDE12 PDE3B PDE5A PDE7A PDGFB PDHB PDIA6 PDIK1L PDK4 PDP2 PDPR PDSS1 PEDS1 PEDS1-UBE2V1 PEG10 PELI1 PELI2 PEX11B PEX13 PEX5 PEX5L PFKM PFN2 PGCKA1 PGGT1B PGK1 PGM1 PGM3 PGP PGRMC1 PHACTR2 PHACTR4 PHETA2 PHF19 PHLDA3 PI15 PI4K2B PIAS2 PIAS4 PICALM PID1 PIGA PIGU PIGW PIGX PIM1 PIP4K2A PIP4K2B PIP4K2C PIP4P1 PIP4P2 PITPNM3 PITX2 PKIA PKN2 PLA2G15 PLA2G3 PLAG1 PLAGL1 PLCD1 PLD3 PLEKHA1 PLEKHA5 PLEKHA8 PLEKHG7 PLEKHH1 PLEKHO1 PLPP1 PLPP3 PLPP6 PLPPR4 PLRG1 PLSCR4 PLXNC1 PLXND1 PMAIP1 PMM1 PNISR PNPLA6 PNRC2 POGLUT1 POGZ POLE3 POLE4 POLR2D POLR3D POLR3F POLR3G PON2 POP1 POTEG POTEM POU6F2 PPARGC1B PPFIA2 PPID PPIF PPIL3 PPM1D PPM1E PPM1H PPP1R11 PPP1R14C PPP1R15B PPP1R16B PPP1R3A PPP1R3B PPP2R1A PPP2R2A PPP2R5C PPP3CA PPP3CB PPP6C PPT2 PPTC7 PRDM1 PRDM4 PRDM5 PRKAA2 PRKAB2 PRKAR2A PRMT2IP PRPF38A PRPF38B PRPF40A PRR15L PRR16 PRR18 PRRG4 PRRX1 PRSS12 PRSS22 PSAT1 PSEN2 PSMA4 PSMD7 PSORS1C2 PSRC1 PTAFR PTCH1 PTGFR PTH PTHLH PTP4A1 PTPN13 PTPN3 PTPRA PTPRD PTPRJ PTPRR PTPRU PUF60 PURA PWWP2B PXMP4 PXT1 QKI R3HDM1 RAB11FIP4 RAB15 RAB22A RAB23 RAB27B RAB32 RAB38 RAB40A RAB40AL RAB40C RAB4B RAB7A RAB8A RAB9A RAB9B RABGAP1L RAD21 RAD23B RAF1 RAG1 RALB RALGDS RALGPS2 RAMAC RANBP3 RANBP9 RAP1B RAP2B RAP2C RAPGEF2 RAPGEF4 RARB RARG RASA1 RASD1 RASEF RASGEF1B RASGRP1 RASL10B RASSF8 RB1 RBBP6 RBFOX1 RBFOX2 RBM22 RBM6 RBMS1 RBPJ RCBTB1 RCN1 RCN2 RDH10 RDX RECK REEP3 RELN RELT RET REV1 RFLNB RFTN2 RFX3 RFX6 RGPD6 RGS14 RGS16 RGS17 RHEBL1 RIC1 RICTOR RIMOC1 RIOK3 RIPOR2 RMND5A RNF122 RNF125 RNF138 RNF139 RNF144B RNF157 RNF183 RNF20 RNF217 RNF220 RNF24 RNF34 RNF38 RNF44 RNF7 RNFT1 RORA RORC RPL14 RPP14 RPRD1A RPS6KA3 RPS6KA6 RPUSD2 RRAD RRAGA RREB1 RRM2 RRP1B RSAD2 RSPO2 RSPO3 RTCA RTCB RTL9 RTN4 RTN4R RUBCNL RUFY3 RUMY2 RUMY4 RUNDC3B RUNX1T1 RUNX2 RWDD4 S100A10 S100A8 SALL1 SALL3 SALL4 SAMD12 SATB1 SBK1 SBSPON SCAF4 SCD SCML2 SCN1A SCN2A SCN3A SCN4B SCN8A SCN9A SCOC SCX SCYL3 SDAD1 SDK1 SEC14L1 SEC16B SEC22C SEC23A SEC23IP SEC31B SEC61A2 SECISBP2L SEH1L SELENOI SEMA3A SEMA4C SEMA4G SEMA5B SEMA6B SEMA6D SENP2 SENP5 SEPTIN11 SEPTIN7 SERBP1 SESN1 SESTD1 SETD3 SF3B1 SGK1 SGK3 SH2B3 SH2D2A SH3GL2 SH3RF1 SHOC2 SIAH1 SIAH2 SIDT2 SINHCAF SIPA1L2 SIRAL2 SIRT1 SIRT4 SIX1 SIX6 SKI SKIDA1 SKIL SKP1 SKP2 SLC10A2 SLC10A3 SLC10A7 SLC12A9 SLC15A4 SLC16A10 SLC16A14 SLC1A4 SLC20A1 SLC22A17 SLC22A5 SLC25A16 SLC25A18 SLC25A22 SLC25A24 SLC25A27 SLC25A32 SLC25A34 SLC25A4 SLC29A3 SLC2A12 SLC2A14 SLC2A3 SLC30A1 SLC30A4 SLC30A6 SLC35D2 SLC35D3 SLC35F1 SLC35F4 SLC35G1 SLC38A7 SLC39A9 SLC41A2 SLC4A4 SLC52A3 SLC5A11 SLC5A6 SLC5A9 SLC60A1 SLC66A1 SLC6A1 SLC6A15 SLC6A4 SLC6A5 SLC6A9 SLC7A10 SLC7A2 SLC8A2 SLC9A6 SLC9A9 SLIT2 SLITRK6 SMAD1 SMAD3 SMAD4 SMAD5 SMAD7 SMAP1 SMARCAD1 SMARCD1 SMC1A SMCR8 SMIM14 SMIM3 SMPD1 SMUG1 SMURF2 SNAI1 SNAP23 SNAP25 SNAPIN SNCG SNN SNRK SNX10 SNX11 SNX16 SNX30 SOBP SOCS1 SOCS3 SOCS4 SOCS5 SOCS6 SOS1 SOS2 SOWAHA SOWAHC SOX13 SOX2 SOX4 SOX5 SOX9 SP8 SPAG7 SPHKAP SPINDOC SPIRE1 SPOCK3 SPRED1 SPRY1 SPRY2 SPRY3 SPRYD4 SPTLC1 SREK1IP1 SRL SRP72 SRPRA SRSF11 SRSF3 SRSF7 SSBP2 SSR1 SSR3 SSTR3 ST3GAL1 ST3GAL6 ST6GAL1 ST8SIA3 STAB2 STAC STAG2 STARD3NL STAT3 STC1 STEAP3 STIM2 STIMATE STK33 STK38 STK39 STK40 STMN2 STOX2 STRADB STRBP STRIP1 STX17 STX2 STX3 SUCLG2 SUCO SULF2 SUMO3 SURF4 SVEP1 SWAP70 SWT1 SYDE2 SYNCRIP SYNDIG1 SYNGR3 SYNRG SYS1 SYT1 SYT10 SYT2 SYT3 SYT4 TAB2 TAB3 TACC1 TADA2A TAF15 TAF4B TAF7L TARBP2 TASP1 TBC1D10B TBC1D19 TBKBP1 TBP TBPL1 TBX5 TCAIM TCERG1 TCF7 TCIM TDRKH TEAD3 TECPR2 TENM2 TENT2 TENT5A TEPSIN TET3 TEX19 TEX2 TFAP2D TFCP2L1 TFDP1 TFRC TGDS TGFBI TGFBR1 TGFBR3 TGIF2 THAP12 THAP9 THBS1 THRA THRSP THUMPD1 TIA1 TIMM17B TIMP3 TLK1 TLL1 TLNRD1 TMC7 TMCC1 TMED2 TMED8 TMEFF1 TMEM100 TMEM106B TMEM120B TMEM121 TMEM121B TMEM135 TMEM143 TMEM147 TMEM154 TMEM170A TMEM170B TMEM178B TMEM181 TMEM185A TMEM229A TMEM234 TMEM248 TMEM255A TMEM26 TMEM267 TMEM41A TMEM65 TMEM74B TMEM87A TMOD2 TMPPE TMPRSS2 TNFRSF1B TNFSF13B TNFSF9 TP53 TPD52L3 TRABD TRABD2B TRAF3IP2 TRANK1 TRAPPC14 TRAPPC8 TRIB1 TRIM17 TRIM23 TRIM41 TRIM71 TRMT112 TRO TRPC3 TRPM7 TSC1 TSC22D2 TSPAN18 TSPAN5 TSPEAR TSPYL2 TTC14 TTC31 TTC39A TTL TTLL4 TTLL7 TTPA TUBA1A TUBGCP3 TUSC3 TVP23B TWF1 TXLNA TXN2 TXNDC5 UBAC1 UBE2D3 UBE2F UBE2G2 UBE2I UBE2J1 UBE2V1 UBE2V2 UBE2W UBE4B UBFD1 UBL3 UBQLNL UCP2 UCP3 UFM1 UGCG UHRF2 ULK2 UNC5A USP19 USP21 USP25 USP3 USP38 USP42 USP44 USP45 USP47 USP48 USP6 USP6NL UTRN VAMP1 VAMP7 VAMP8 VAPA VAPB VASH2 VASN VAT1L VAV3 VCF1 VEGFA VGLL3 VIM VIP VKORC1L1 VMA21 VOPP1 VPS26B VPS4A VSNL1 VSTM5 VTA1 VTI1B VWC2L WAPL WARS2 WASL WBP11 WDR44 WDR82 WEE1 WIF1 WIPI2 WNK3 WNT10B WNT3A WNT4 WNT7A WNT9A WNT9B WWC2 WWP1 XK XKR4 XKR6 XKR7 XKR8 XPO7 XRN1 YAP1 YBX1 YBX2 YOD1 YPEL2 YPEL5 YRDC YTHDC1 YWHAH YWHAQ YWHAZ YY1 ZBTB10 ZBTB11 ZBTB16 ZBTB18 ZBTB2 ZBTB26 ZBTB34 ZBTB39 ZBTB44 ZBTB46 ZBTB47 ZBTB5 ZBTB7C ZBTB8A ZBTB8B ZBTB9 ZC2HC1A ZC3H10 ZC3H11A ZC3H3 ZC3H6 ZC3HAV1L ZCCHC2 ZCCHC3 ZDHHC13 ZDHHC14 ZDHHC21 ZFAND5 ZFC3H1 ZFP36L2 ZFYVE26 ZHX1 ZMAT3 ZMYM2 ZNF10 ZNF200 ZNF202 ZNF275 ZNF280B ZNF341 ZNF362 ZNF367 ZNF382 ZNF391 ZNF449 ZNF451 ZNF473 ZNF512B ZNF516 ZNF521 ZNF583 ZNF608 ZNF622 ZNF641 ZNF644 ZNF689 ZNF697 ZNF70 ZNF710 ZNF774 ZNF784 ZNF879 ZNRF1 ZNRF2 ZPBP2 ZPLD1 ZSWIM3 ZSWIM6 ZYX

Column: pone.0143496.s006.xlsx-Gene_lists-Targetted_only_by_up_regulated_miRNAs
Genes (374): A4GNT ACER3 ACRV1 ACVR1B ADAM11 AHSG AK2 AKT3 AMMECR1L ANKHD1-EIF4EBP3 ANKRD13A AP1S1 APTX ARGLU1 ARHGEF12 ARHGEF26 ARPC5 ARPC5L ARRB1 ASB6 ASCL1 ATP1B1 ATP8A1 B4GALT5 BAG5 BATF3 BCL9 BIN1 BLOC1S1 BRSK2 BRWD3 BTG1 C17orf58 C19orf44 C5orf24 CA7 CACNG3 CADM3 CALCR CALU CAMK2N1 CAMTA2 CAPN1 CARMIL1 CASP7 CATSPERG CAV3 CAVIN4 CCN1 CCNJL CCNT2 CCR3 CD207 CDC14A CDX2 CEBPD CENPB CENPV CEPT1 CERK CHD7 CHD9 CIAO2A CISH CLIP2 CNKSR2 CNOT7 COPS7B CPEB1 CPZ CRACDL CRIM1 CSF1R CSNK1A1 CYRIB CYTH3 DAW1 DCAF10 DDIT4 DESI1 DEUP1 DGKE DLGAP2 DNAJB5 DNAJC27 DNM3 DPM2 DPP10 DPY30 EDNRA EIF4EBP2 EIF4EBP3 EIF4G3 ELAVL4 ELOVL6 EMILIN3 EMX2 ENO1 EP300 EPB41L2 EPC1 ERBB3 ERI2 ESR1 ETV1 EXOC5 EZH1 FAM117A FAM89B FANCA FBRS FBXL19 FBXO28 FBXO46 FBXW7 FKBP1B FMNL2 FNBP4 FRAT2 FTL FUT9 GABBR2 GALNT3 GATM GDE1 GHRHR GJA5 GJA9 GPR107 GRM5 H2AX H3-3B H3-5 HAND1 HELLS HERPUD2 HNF1B HNRNPA3 HNRNPR HOMER1 HOXA4 HOXD8 ICOSLG IFT20 IKZF4 IL13RA1 IL31 INO80E IPO7 IRF1 IRF5 ISL1 ISL2 ITGA10 ITGB3BP KAT5 KAT6B KAT7 KATNBL1 KCNE3 KCNE5 KCNK10 KDM3A KDM4C KDM6B KHNYN KIAA0040 KIRREL3 KLHDC10 KLHL15 LAS1L LGALS1 LIN7C LRCH1 LRMDA LRP5 LRRC73 LTB4R LZIC MACROD2 MAGI2 MALL MAP3K12 MAPK1 MAPK10 MAPK14 MAT2A MAX MECOM MECP2 MED6 MEIS2 MFGE8 MICOS13 MOCS1 MON2 MPZL3 MSL2 MTHFD2 MTHFR MTMR2 MYCBP NAA10 NAA20 NAA25 NCBP3 NCKAP5 NCMAP NCOA1 NECAP1 NET1 NETO2 NFYA NHP2 NPAS3 NPNT NRXN1 NTRK2 NUDT4 NUS1 NXPH2 NXT2 NYAP2 ODF1 OGN OSM PALD1 PALM PCGF5 PCNP PDAP1 PDIK1L PDS5A PDSS1 PFDN6 PHF13 PHF8 PIP4P2 PLAGL2 PLBD2 PLCXD3 POGK POU2F3 POU3F1 POU5F1 PPM1K PPM1L PPP1R15B PRELP PRKAA2 PRKAR2A PROX1 PRPF38A PRPF38B PSD3 PTEN PTGS1 PWWP3B PYGO2 RAB11B RAB3C RAP2B RAPGEFL1 RASA1 RASL10B RBM15 RCC2 RFXANK RGP1 RGS14 RGS2 RGS7BP RIC8B RIMS4 RMDN3 RNF141 RNF150 RNF215 RPL14 RPL36A-HNRNPH2 RPRM RPS3 RPS9 RSBN1 SAMD12 SATB2 SCAMP1 SCYL3 SEPHS1 SH2D1B SIRT1 SLC16A14 SLC16A2 SLC2A1 SLC35E4 SLC48A1 SLC6A1 SLC6A17 SLC7A2 SLC7A7 SMAP1 SMARCA2 SMLR1 SNAI1 SNAP91 SNIP1 SNRK SPTSSA SREK1IP1 SRSF10 STAG2 STK26 STK39 STOX2 STUM STX4 SUCNR1 SV2A SYNE1 TACR3 TAGLN TESK2 TGFBR1 TGM6 THAP1 THSD7A TIAM1 TMED4 TMEM164 TMEM229B TMOD3 TMPRSS11A TNFRSF1B TNFSF15 TNKS2 TP53 TRIB2 TRIM5 TRPM7 TRUB1 TUB TYRO3 UBE2G1 UGCG ULK2 UNC79 UNK USP8 USPL1 VASP VSNL1 WAPL WARS2 WASF1 WDR82 WDTC1 WNT10B WRNIP1 WWC1 WWC2 YBX1 YWHAZ ZBTB39 ZCCHC14 ZDHHC16 ZMPSTE24 ZMYM4 ZNF106 ZNF609 ZNF618 ZNF621 ZNF654 ZNF740 ZNHIT6

Column: pone.0143496.s006.xlsx-Gene_lists-Targetted_by_both_up_and_down_regulated_miRNAs
Genes (86): A4GNT AKT3 AMMECR1L AP1S1 ARHGEF12 ATP8A1 BAG5 BRWD3 CALCR CALU CAMK2N1 CCNJL CCNT2 CDC14A CEBPD CHD7 CPEB1 CRIM1 CSNK1A1 DDIT4 DESI1 EDNRA ELAVL4 EPC1 FBXW7 GALNT3 GATM HAND1 IPO7 KDM3A KLHL15 LIN7C LRMDA MAP3K12 MAPK10 MED6 MEIS2 MYCBP NAA20 NECAP1 NPAS3 NUS1 NXT2 PALD1 PCGF5 PDIK1L PDSS1 PIP4P2 PPP1R15B PRKAA2 PRKAR2A PRPF38A PRPF38B RAP2B RASA1 RASL10B RGS14 RPL14 SAMD12 SCYL3 SIRT1 SLC16A14 SLC6A1 SLC7A2 SMAP1 SNAI1 SNRK SREK1IP1 STAG2 STK39 STOX2 TGFBR1 TNFRSF1B TP53 TRPM7 UGCG ULK2 VSNL1 WAPL WARS2 WDR82 WNT10B WWC2 YBX1 YWHAZ ZBTB39

Column: pone.0143496.s006.xlsx-Unmapped-ABHD17C
Genes (101): ACKR2 AK4 AMER3 ARHGEF26 ARHGEF38 ARMC12 ATOSA ATOSB ATXN7L3B BLOC1S5 BLOC1S6 BPIFA1 C8orf44-SGK3 CACFD1 CACUL1 CCDC178 CCDC71L CCSAP CEP85L CNPPD1 CNTRL COA8 CPED1 CRACDL CREBRF CTPS1 DAW1 DESI1 DESI2 EPG5 FAM222B GALNT15 GMNC GPR75-ASB3 GSKIP HSPE1-MOB4 KAT6B KAT7 KATNBL1 KLHL42 KMT2C KXD1 LAMTOR3 LRRC73 LURAP1 LURAP1L MAP3K21 MICOS10 MIEF1 MIMS1 MOB3B MSANTD3-TMEFF1 MTFR1L MZT1 NABP1 NCMAP NYAP2 PALD1 PNISR POGLUT1 POTEM RBFOX1 RBFOX2 RMDN3 RPL36A-HNRNPH2 RUBCNL SBSPON SCAF4 SKIDA1 SLC35G1 SLC52A3 SMIM14 SMIM3 SMLR1 SOWAHA SOWAHC SPTSSA SREK1IP1 SRSF10 SRSF11 SRSF3 SRSF7 STRIP1 SUCO SYNDIG1 TCAIM TENM2 TEPSIN TMEM178B TMEM234 TMEM248 TMEM255A TMEM74B TRABD2B TRAPPC8 TSPEAR TVP23B VSTM5 ZBTB18 ZC2HC1A ZNF106

Column: pone.0143496.s004.xlsx-Gene_list-Gene_symbol
Caption: chromatin and chromosome organisation, transcription and negative regulation of gene expression and biosynthetic processes (**S3 File**)  Epithelium DAVID results.Functional analysis results of epithelial related genes targeted by highly expressed miRNAs.(XLSX)  Click here for additional data file
Genes (581): AAK1 ABCB9 ABL1 ACSL3 ACTN1 ADAM17 ADAM9 ADAMTS8 ADD3 ADGRA3 ADGRG2 ADRA2A AEBP2 AFF4 AGFG1 AHDC1 AKAP1 AKAP13 AKAP19 ALKBH5 ANKRD17 ANKRD52 ANLN ANP32B ARFGEF1 ARGLU1 ARHGAP21 ARHGEF5 ARHGEF7 ARID3A ARID4A ARID4B ARID5B ARK2N ARPC5L ARPP19 ASPH ATG16L1 ATG4A ATG9A ATP2A2 BACH1 BAZ2A BAZ2B BCL9 BCLAF3 BCOR BEGAIN BIN1 BLOC1S3 BLTP1 BMI1 BRD3 BRPF1 BRPF3 BRWD3 BTAF1 BTBD10 BZW1 BZW2 C12orf43 C18orf21 C1orf52 C6orf47 CA10 CABP7 CACHD1 CALU CAMK2D CAMK2G CANX CAPRIN1 CARMIL1 CAV2 CBL CBX3 CCDC6 CCDC82 CCNC CCNK CCNL2 CCNT2 CCNY CCT3 CDC37L1 CDC42EP3 CDCA8 CDK2 CDKN1A CDKN1B CDKN2AIP CENPB CEP135 CEP55 CFL2 CHD1 CHD7 CHD9 CHSY3 CLASP1 CLIP2 CLTCL1 CNN3 COIL COL27A1 CPSF7 CRK CSNK1A1 CTDSPL2 CTNND1 CTTNBP2NL CYP19A1 DBN1 DBNL DCP2 DCX DDI2 DDX5 DENND4B DENND4C DGKZ DHX57 DIAPH2 DIP2B DMWD DNAJC13 DNAJC5 DNMT1 DNMT3A DOCK6 DOCK7 DPF2 DPYSL3 DUSP8 EAF1 EBAG9 EEF2K EFHD2 EFNB2 EGFR EHD2 EIF3J EIF4G2 EIF4G3 EIF5 ELF2 ELK3 ELL ENO1 ENSA EP300 EPB41L2 EPB41L4A EPC1 EPHA2 EPN1 EPS8 ERBIN ERC1 ERC2 ERCC4 ERG ESPL1 ESYT2 EVI5 EXOC7 EYA4 FAM13A FAM91A1 FANCA FASTKD5 FBXO28 FBXO46 FERMT2 FHOD1 FKBP4 FKBP5 FLII FMN1 FMNL2 FNBP4 FNDC3A FOSL2 FOXK2 FUBP1 FXR1 FXR2 GABRB1 GAN GAPVD1 GCC2 GFPT2 GIT2 GLCCI1 GLI3 GLIS2 GMPS GNG12 GOLGA4 GPAM GPAT4 GPATCH8 GRAMD2B GRB10 GRB2 GTF2I H2AZ1 H3-3B HAT1 HDGF HELZ HIVEP1 HMGA1 HMGCS1 HMGN3 HNRNPA1 HNRNPD HNRNPF HNRNPH1 HOOK1 HOOK3 HSPD1 IGF2BP1 IKZF2 IL6ST ING5 INSR INTS8 IPO5 IQGAP1 IRS1 IRS2 ISL2 ITSN1 ITSN2 JUN JUNB KCNJ3 KDM2B KDM4B KDM5A KDM5B KDM5C KHNYN KHSRP KIAA0232 KIAA1958 KIF26A KIF2A KLC2 KLF10 KLK10 KPNA3 KPNA4 LAMA4 LAS1L LASP1 LBH LBR LEMD3 LMTK2 LOXL4 LRATD1 LRMDA LRRC41 LRRC8A LYN MACROH2A1 MAF1 MAP3K3 MAP7 MAP7D1 MAPK1 MAPK14 MAPRE2 MARCKS MARCKSL1 MATR3 MAX MECP2 MED14 MED26 MEF2D MEPCE MGA MICAL1 MIER1 MIER3 MIGA2 MOCS2 MOV10 MSN MTDH MTFR1 MTMR12 MTMR14 MTUS1 MYBL2 MYCN MYH10 MYO1F MYORG MYPN N4BP2 NAA10 NAA15 NAP1L1 NAP1L4 NASP NCBP3 NCOA4 NEK3 NEK4 NEK9 NF2 NFIA NFIC NFXL1 NGF NHERF1 NHLRC2 NHS NOL4L NOTCH2 NPM3 NR2F6 NR4A2 NRBP1 NRIP1 NRXN3 NSMCE2 NUMB NUP153 NUP160 OBI1 OSBP OSBPL11 OSTF1 OTUD4 OTUD5 OXR1 P2RX5 P3H1 PAK4 PALM PALM2AKAP2 PAM PAN2 PAPOLG PARG PBRM1 PBXIP1 PCBP1 PCBP2 PCNP PDAP1 PDCD4 PDCL PDPK1 PDS5A PEA15 PER1 PFN2 PGK1 PGM1 PGRMC1 PGRMC2 PHACTR2 PHB1 PHF8 PIGW PIK3R1 PITPNM3 PKN2 PLCG1 PLEK PLEKHF2 PLPP3 PLPP6 PLXNC1 POGK POGZ POLE3 POLR3D POP1 PPFIA1 PPIP5K2 PPP1CB PPP1R10 PPP1R12A PPP1R3A PPP4R3B PRKAR1A PRKAR2A PRKCD PRKRA PROM1 PRPF38A PRPF38B PRPF40A PSEN1 PSIP1 PSMA4 PSRC1 PTBP1 PTEN PTGES3 PTPN14 PTPRA PURA PXN PYGO2 RAB8A RAD23B RALBP1 RALGDS RALGPS2 RALY RASAL2 RBBP5 RBM12B RBM15 RBM27 RBM7 RCC2 RCOR1 REPS1 RERE REST REV3L RFFL RICTOR RNF139 RNF2 RNF20 RNF40 ROBO1 RPL14 RPS3 RPUSD2 RREB1 RRM2 RRP1B RSF1 RTN4 RUNX1 SAXO6 SBK1 SCN9A SDAD1 SEMA4B SEPTIN7 SERBP1 SERINC1 SF3B1 SFPQ SGPP1 SH3GL2 SHB SIDT2 SIRT1 SKAP2 SKP2 SLC16A1 SLC16A2 SLC16A6 SLC7A5 SLK SMAD5 SMAD9 SMARCA2 SMARCAD1 SMARCC1 SMC1A SMCR8 SNAI1 SNIP1 SNX12 SNX2 SNX3 SOS1 SPIRE1 SPTAN1 SSR1 SSR3 STAG2 STARD3NL STAT3 STAT5A STC2 STK39 STMN1 SUN1 SVIL SYNE1 TAOK1 TBC1D10B TCERG1 TERF2 TFRC THOC1 TLK2 TMCC1 TMEM106B TMEM181 TMEM87A TMOD3 TMSB10 TMX1 TNFAIP1 TNFAIP3 TOPBP1 TRIM41 TRPC6 TRPS1 TSC22D3 TWF1 UACA UBAP2L UBE2E3 UBE2J1 UBE2NL UBE4B UBR5 UNC13B UNK USP25 USP42 USP47 USP48 USP8 UTRN VAPB VCPIP1 VEGFA VIM WAPL WASF2 WDR20 WDR26 WDR44 WDR91 WEE1 WRNIP1 WTAP WWC1 WWC2 WWP1 XK XPO4 XRN1 YAF2 YBX1 YTHDC1 YTHDC2 YTHDF2 YWHAZ YY1 ZC3H11A ZC3H3 ZCCHC2 ZCCHC24 ZEB1 ZFC3H1 ZFP91 ZFR ZFYVE26 ZHX1 ZMYM4 ZNF217 ZNF423 ZNF469 ZNF512B ZNF516 ZNF532 ZNF579 ZNF609 ZNF740 ZNHIT3 ZNRF2 ZXDA
